Paper: PMC12926191
Source: Rummagene, which extracts columns of genes from supplementary tables. Genes are given as human symbols even where the study used another organism, and not in the table's order.

Column: mmc4.xlsx-Table_S3_TWiST_CD8-Unnamed_2
Genes (1256): HERPUD2 BCL7C DNAJA3 GSTP1 METAP1D TMA16 BTF3 BACH2 DDX18 CMPK1 RCAN3 XBP1 CHD3 TMEM101 NUCLEOLIN PCMTD2 SEC61G RPL24 TUFM MTDH SDHAF3 GAPDH NSA2 CDC42EP3 THRA COA1 CYB5D2 DLG1 RPS11 IGFLR1 AGO2 AP1M1 UBXN11 CD84 CPA5 NME4 RSU1 C6orf62 IER2 POP5 XPO6 DRAM2 GOLGA4 VRK1 MRPL52 IKZF3 INO80E LAMTOR4 PKM TSGA10 GPBP1 MBD4 ZNF331 FIS1 RPS24 RGS10 NR4A2 CYBC1 ZNF101 CHD2 RPN1 TMEM9B BOLA2 GALNT2 PSMA1 DOK2 FXYD2 PMF1 NUMB SUPT3H PPDPF MRPS11 TGFBR2 PCBP2 ATP8A1 NAA16 NAP1L1 PEF1 GZMA COX6C MBP RPL3 HLA-A CD2 SLC30A7 EMC7 DUT GIMAP7 CHCHD5 PRKCB NPC2 PIP4K2A RPL27A PTMA FTL APRT LIAS NMI UBA3 SIRT2 TGFB1 RAB2A EIF1 CNST NFKB1 PAICS TMA7 JUN CLNS1A PLAAT4 EDF1 STAT4 SPN TTC3 ARHGAP15 TMEM248 RPLP1 ATP5MF LDHB ABHD3 GRAMD1A MAZ CALM2 HMBOX1 LRCH4 TSC22D4 RPS23 ARL16 RAB18 UBE2D3 DENND2D CYTIP HNRNPUL1 CHD1 HNRNPDL UQCR11 BDH1 RPLP2 PLK3 SDHC IQGAP1 EPRS1 ARID4B EEA1 ISG15 NDUFAF8 TPGS2 RIC8A NFKBIZ TAGAP URI1 RGS2 TPD52 DCXR CNOT1 ERAP2 ILF3 SMIM8 TANK B3GAT2 RCSD1 CASP8 TIMM13 KANSL1 DOCK8 ANXA2R ZFAND2A VPS28 RPS7 TXN2 CSNK1G2 TIMM10 FYB1 BRD2 TPR RIC3 GIMAP6 RNF166 DDX6 TAGLN2 KXD1 CBX3 APBA2 SNRPN A1BG CCND3 EMB TMEM80 BTG1 MRPS9 ERN1 NICOL1 EID1 RPL15 MPRIP FAM107B KIAA1143 NME1-NME2 HDHD2 NSUN5 SRSF6 VIM PDE7A NCR3 RPL8 GTF2H2 WNK1 TLK1 NTPCR EZH1 ACD BIN2 PPIE SUPT16H METTL9 TSHZ2 ZNF264 CD5 AFF4 ATP5F1E LCP1 PFN1 HINT1 TSNAX NINJ1 UBB LAMP1 RNF138 HSPE1 NAE1 WBP4 SDCBP ORMDL3 TPT1 UBC PFKP LCOR ZFP36L2 SGSM3 RPL12 CDK12 JAML GIMAP4 JAK3 ZNF83 VRK3 MCUB PADI4 SMIM26 NOSIP NFU1 UBA6 ERCC6L2 ERP29 CEP350 SNX3 DEMA1 RPS3A RPL37A MKRN1 FOXO1 LAIR1 LAT XRRA1 HSPB1 STX8 ACADVL CCNI PRKCA SSBP4 NDFIP1 RUBCN ZDHHC24 CSDE1 ETFA RPL35 HK1 PTK2B COX6B1 ARPP19 SON MT1F ALOX5AP CRIP1 DDT ABCD4 HEXIM1 RPL28 RACK1 ATXN7L3B GOLGA7 ZNHIT1 EIF2A STX16 TRAM1 AHI1 SNRPB2 CMTM7 OXLD1 ENOPH1 FAU ZC3HAV1 ISG20 CLEC2B NDUFB2 ANAPC16 ZNF429 FOXK1 MGST3 DAP CNOT6L PNRC1 MEAF6 RPL27 EIF4EBP3 NFKBIA RPL23 DDX19A CSTB TNFRSF14 ZFTRAF1 KHDC4 SESN3 MT1X PTPN4 S100A4 KDM5B HMGB2 IBTK GMFG HNRNPU IRF9 RWDD1 ENO1 STK17A FOXP1 ATRAID SEC61B PUM1 RPS2 ARF6 BRIX1 EHD1 SDHD TRAPPC5 CITED2 RDH14 HLA-B ZBTB35 CPQ YTHDC1 C9orf78 ATPAF1 CD53 DIAPH1 IFITM2 SNRPB HOXB2 ERICH1 DNMT3A REPIN1 LTB CCDC69 IGSF8 PSMB9 UCP2 PRORP LAPTM5 STAMBP RAD9A ZNF506 NDUFS8 HNRNPA1 LYRM7 POLM PPP1CB STK4 CIRBP SMIM19 RPS15A GYPC HSD17B11 TNFSF8 ERGIC2 RPL14 SLBP TMEM230 RASA3 HCST PARP10 METTL26 KIF22 LRRN3 PCM1 COMMD6 EEF1B2 CORO1A PIGP RBM14 RABGAP1L MPHOSPH9 WDR6 CCNL2 TLE4 NDUFA11 OSTF1 EXOSC6 SNAPC5 STMN3 SPATC1L ETS1 RPL7 PPIG CXXC1 RNASET2 EIF3H RNPEPL1 MATK ANXA1 ENOSF1 ANKRD13D TMX4 GCC2 MPI ABI2 TSTD1 FTH1 PAFAH1B2 NFATC2IP ARHGAP1 POLR2J DSTN POLR2L SKP1 API5 HNRNPK PPIL4 CFLAR TAPBP NUB1 SMARCE1 SRP9 CFAP36 SET RABAC1 ATXN2L ZBTB7A RPL29 CD69 DNAAF2 PRCP SBDS SMDT1 RPS19 RPL26 RPL5 BCL2 CHLSN NSG1 DAD1 NAPRT LDLRAP1 NDUFA2 TOB1 RNF114 ACTG1 CDK10 AQP3 PSMA7 SERINC5 PTGER2 ARPC1B TRIP11 KMT2A CFAP97 BTN2A1 FKBP5 CD37 SUPT6H SNRK COQ8A FKBP3 TMEM245 GIMAP5 TCF7 PREPL FARSA COX7A2 PRELID1 RNF44 STN1 CCZ1 CENPK TNRC6B STYX ASXL1 PRMT2 NCBP2AS2 RBM39 CCSER2 SERBP1 FOS MGAT4A CCR7 STAT3 MRPL21 JPT1 ARHGDIB TFDP2 ACTB RPL10A TEN1 YWHAZ CARS1 APOBEC3G PDLIM2 WDR83OS IL16 ZFP36L1 DNAJC15 NUFIP2 EMP3 SCML4 IL32 UBE2Q2 SETD6 TMEM41B NT5C3A TMEM50B MT2A G3BP2 EIF3K PRDX5 PRDX6 KLF2 NDUFA6 MAP4K4 PFDN5 LYSMD2 GIMAP2 SLA VPS13C EIF5A IPO5 PET100 PTPN6 SLC25A37 TMEM120B LUC7L3 FAAP20 MIDN EML4 SGTB MORC3 LCP2 MRPL53 SRSF1 TMEM59 DAZAP1 CTSS LBH SAP18 RPL36AL EIF4B RPS10 RNF145 PDCD5 IFITM1 S100A6 SPOCK2 ANAPC15 STT3B H3-3B IER3IP1 MBNL1 SF3B6 SMAGP MYC RPS27A TBCC CEMIP2 CD55 RPS5 RHEB PHACTR4 MRPL42 PPIL3 RPL34 RPL13A SLC2A11 ISCA1 TMEM14C RPS6 SCAND1 SPNS1 CAPZA1 C12orf57 NGRN ATP5MC3 RAB10 COX5A ERP44 RPS18 CAST NUP88 THOC7 YBX3 RSAD1 STING1 TMEM258 RPS20 COTL1 FNBP4 GUSB S100A11 DIP2A HAGHL NFE2L2 FOSB UQCRB AGA CD164 PSME2 EPC1 TBCA DNAJB1 GSTO1 ISCA2 CRTAM MAT2A CDC50A FBXO7 DNAJA1 INTS6 RSRP1 C1orf56 RBM6 ADPRM WDR73 SNRNP200 EEF1D MIF GZMM PPP1CC TRIM69 CCDC90B CBX1 EMC6 NUDT2 RRP7A GLIPR1 LARS1 UBA52 ANKRD12 CLIP1 COX7A2L MAX H3-3A IKZF1 RPL38 GBP1 HEXB MAN2B1 SF1 SAMD3 IFITM3 NT5C3B TRAF3IP3 CWC15 RPL21 MIB2 ADPGK VDAC2 ACAT2 TRDMT1 PRKRIP1 COX4I1 MIA3 DCTD HNRNPH1 LIME1 NDUFA10 EIF2B5 ADAM10 SEC62 GRK2 ABRACL PSTPIP1 TRIR PTP4A2 GABARAP EEF1A1 HNRNPA0 DBP C15orf40 ARRDC3 TSPAN14 ARGLU1 GATA3 ITGA6 SARNP SELENOM TAPBPL HTATIP2 YWHAE RPS13 SOCS3 NMRK1 NACA PLEKHA1 ZC3H13 HIGD2A ITM2B BTN3A2 CDC42SE2 PABPC1 B4GALT1 CYBA RBM23 SH3BP5 KRCC1 IL6ST RPL37 TRADD POLR1D PNISR IRF1 CEBPZ NUCB2 DAZAP2 RPS27L RPL6 GTF2B RNPS1 TRMT112 PGGHG DNAJB9 CD48 RPL22 ANKH ELP5 EIF4A2 IP6K2 RPL13 SLC38A2 YME1L1 PIM3 C11orf21 MGMT PLGRKT BRK1 HLA-DPA1 BANF1 ANXA5 MOB1A KCNAB2 CEP63 NPM1 CDV3 YAF2 SIRAL2 ZMYND8 PRPF18 CLK4 TZMP1 RETREG2 ITGB7 CUX1 RBL2 BAX GRHPR RAB1A BOLA3 KLF13 CD52 SMIM15 MYL12A SUMF2 ARHGEF18 FKBP11 CAPZB SERPINB6 LCK RARS1 GPR171 CALM3 DHRS1 RAC2 TRAPPC6A TADA3 AAK1 CERS5 TFAM CLIC1 FBLN5 LSM1 EIF1B RGCC S100B DEK CDC42SE1 SYMPK AKAP9 RPS8 CD74 SND1 KLF3 CDK5RAP3 KLF6 NSMCE3 CFAP68 YPEL5 DENND1C ATP5MC2 FUBP1 ANKRD11 CDC14A NOP53 TMSB10 FDFT1 HSP90AB1 MZT2A RPS12 CCS ITGAL RBM26 CAMLG SP110 OLA1 RPF2 SYTL3 ANAPC13 BTN3A1 OSTC NDUFA3 TRNAU1AP FCER1G AASDH HSPA4 PRPF6 ARHGEF3 EPHX2 SAMD9 DDX24 EEF2 RPS9 TUBA1B CYB561D2 ZNF524 TDG RPS17 TOP1 CD6 NAA38 RPL23A H2AZ1 PAG1 CHTOP SPINT2 RPS16 ARL6IP1 ZBTB25 MPHOSPH8 LPIN1 CDC42 RIPOR2 PPM1G HSPA8 RPL31 SERP1 CYB5R1 BCAS2 CD7 KDELR2 AIF1 HLA-DPB1 NME3 IFI6 STK17B HMGN4 USP53 TXK C16orf54 USP14 RPSA H4C3 CCDC167 CHCHD2 TMEM106B CNBP TMBIM6 GIMAP1 UBXN6 MRPL34 UPK3BL1 UBALD2 RPL4 MRPL55 TNFAIP8 RPL9 CD3D PPWD1 GNAS PTPRC ACAT1 AK5 HNRNPAB SYF2 HADHA DEF6 RPS14 DYNLL2 SNU13 CD27 MDM4 SMARCC2 RPL17 CDK4 CD44 ZBTB38 CPNE1 CD8B CREBRF FNTA MX1 SF3B4 LNPEP SRI PSMD9 SH3BGRL3 ATP6V0E2 FHIT ITGB3BP GOLPH3 MYO1F GPX4 CENPC CCDC107 POLK UBE2L3 LSM7 SLC38A1 CD3E C19orf53 EIF4A1 ICA1L PPP2R2A PSMD4 MTMR4 SRP14 PIK3IP1 RPS29 DNAJC3 HAX1 DDX5 SURF1 CSNK2B MYLIP RGS19 EEF1G SIGIRR TUT4 TSPO MOAP1 ELF1 RPL30 RPS28 NAAA RAP1B HACD4 BIN1 SLFN5 TUBB ELK4 CYLD TOMM7 JUNB RAC1 COX7C PLEKHF2 RNF7 PDIA3 CCT3 RASGRP1 HIRIP3 SH3YL1 PSD4 REST NKG7 CD320 DUSP22 DBNL TECPR1 NT5C CLMB RER1 MFF GBP2 CXCR4 CCT8 PABPC4 RSL24D1 GRAP2 TSPAN32 SRSF5 MYG1 SFI1 PPP1R15A CFDP1 SLC25A26 RPL32 RPS21 PLEKHJ1 EI24 HCLS1 POLR1H SLC25A3 VAMP5 ENDOV PHB2 ITM2C RPL41 GNG5 ARMH1 CNOT11 ARID2 H1-10 SIVA1 SERPINB9 NCOR1 EXOSC5 NUTF2 PSMD7 GTF2E2 HLA-F CCDC12 LIMD2 NCK2 FBXO32 RNH1 ARFGAP2 PA2G4 IRF3 EVI2A KRI1 NPEPPS RPLP0 PSMA4 CNPY3 SRSF7 ANXA6 TNFAIP3 UQCRFS1 MMP24OS KRR1 CTSW ATM ARL6IP5 CUL3 RPS26 MRPL51 SCRN2 EZR FNIP1 SIAH2 TRAT1 CDC37L1 ANKRD10 MED16 CDKN2D TTC1 YBEY GPS1 RNASEK RPL19 EIF3E ARID1B SPINK2 ZBTB1 PPIA RWDD3 TNIK SCAMP3 RPS25 UBE2B PAXX DNAJC7 TASOR INPP4B CRLF3 ATP5MJ OSBPL9 PILRB DCTN3 U2AF1L4 RSRC2 TTC32 IMP4 CD3G DRAP1 ID2 MED13L GOLGA8B B2M TFDP1 RPL18A SRM PASK CCDC88B NUCKS1 ICAM3 NDUFS5 LSM14A CORO1B VAMP2 MRPL54 MAP2K2 DDIT4 GADD45B TMEM123 BCL11B DHRS7 IFT38 TMEM204 ARF1 ANKRD44 SRGN RHOF RHOH RFLNB BRI3 RNASEH2C PTGES3 SIPA1 TLE5 CIB1 CAPN2 UBE2V2 EVI2B NAP1L4 PRKDC BTG2 NDE1 RUNX2 VOPP1 IL7R LEPROTL1 SFT2D1 RASGRP2 MTIF3 CD63 NAPA EXOC3 FAM120A CTSA ELOB ATF7IP2 RPS3 GNB5 DOCK10 FYTTD1 SPCS2 RPL18 DUSP1 RHOA PRR5 RPL7A SPRTN COX20 ZNF292 SLC27A5 CCDC66 YWHAB FUS UPF3A TMX2 RPS27 EBPL ZNF394 EIF3M BRD7 ZBTB24 CNN2 YIPF4 ERLEC1 DDX17 ZFP91 ARPC5 RAD51C RNMT ZZZ3 PPP1R10 KLRK1 NELFCD MARK3 MPHOSPH6 GLRX HLA-C MRPL48 NMT2 RALBP1 SAR1A TRAPPC4 ANKZF1 HINT2 H2AZ2 GARRE1 LONP2 SELL PPA1 OXNAD1 NUP42 C10orf143 ANKRD36C METTL16 TRA2B RPL35A HAGH PDK1 KRT10 ASNSD1 CHURC1 MAF1 IRF7 NKAPD1 POLR1F RPL36 RPS15 TMEM63A BORCS7 LSM6 ZSCAN18 ACYP2 RPL11 ANTKMT SNRPD1 CDK11A RETREG1 TSN IARS2 NDUFB1 CD8A MTERF4 SYNE2 OAZ1 CCDC57 SARAF LYRM4 C12orf75 DARS1 GLO1 ITGB2 NARF BCAS4 PMPCB SNRPD2

Column: mmc5.xlsx-Table_S4_TWiST-B_cell-Unnamed_2
Genes (2297): MAPK1 CD44 PRR7 NDUFS2 EXOC4 MZT2B CCNDBP1 SSBP2 SIRT7 TMEM101 TCEA1 POLM VDAC2 PPP4R3A ATF6B CMTM7 INO80 RPL4 CYBC1 PGLS PCIF1 RSF1 TRA2B IP6K1 ZBED11 RPS15A CD55 POLR2B ZCRB1 DECR1 AIP ISCU ARMH1 UFM1 RPL7 BIRC2 ZNHIT1 C1GALT1 ATP6V0D1 PARP14 RGS19 KDM5A RPL35A ARID1B LILRB1 IFRD1 ARID5B ZNF506 USP1 HSD17B12 AKAP10 RPL37A HMGB1 SLX9 SPPL2A KYNU NDUFAF3 RPS7 PSMB9 LSM7 GLRX5 CDC40 RNASEH2B TMPO ZEB2 SLC3A2 NACA H2AJ TMEM87A PLD3 ARPC3 IL27RA CARS2 STK17A CAPN12 GHITM PPP4C INSIG1 PSMD7 TRAPPC5 USF2 IAH1 VOPP1 ECH1 PTPN22 ZFP36 WIPF1 SFPQ PTPN7 LSM2 MAP3K1 COX14 CELF1 PLEKHF2 SPRING1 RNASEK LIMS1 DAAM1 JUND RRP7A AKT2 PTPN1 DDX42 RUFY1 PSMC6 SLC25A45 KMT2E G3BP2 RAMAC FOXP1 TTC14 LGALS9 HAX1 FOXK1 TMBIM6 MED30 JCHAIN DNAJC15 ZBTB38 VRK1 TOR1AIP2 ITGB7 PPP1R2 LST1 CCDC66 RPN2 POMP WTAP BANK1 CREM HSP90B1 RNF114 GLTP AUP1 HYCC2 RPL18 VDAC1 TMEM38B DHRS1 RAC1 PAN3 CREBRF ELOA GUSB BLCAP ARHGAP15 MRPL18 TMEM203 ATP5IF1 EIPR1 SDHC PRPF19 EFHC1 CSNK2B HLA-DOB NUP107 ARRDC2 NICOL1 PIP4K2A CAST BAG6 CTSA RPL29 RPL24 CCDC18 SETD5 XRCC6 TMEM170A BCL7C S1PR4 PDLIM1 NAA50 GFUS CAPZA2 HCFC1R1 NDUFV3 SRP9 SIRAL2 HNRNPA2B1 NDUFAF4 RPN1 PAWR IFITM2 TMEM59 RCSD1 YEATS4 MRPL54 ABHD17A RPL34 SRP72 PDCD6IP SNX3 ELMO1 UBALD2 ARMC10 LYRM9 EIF1B CLDND1 RBM38 IFI27L2 RPL8 FGD3 SURF1 CTSZ SP140L RPLP1 MTF2 DDX24 TBK1 ZNF83 RABGAP1L TPR ADAM28 TUFM TPM3 AREG AK2 DDB2 COX19 NDUFA2 TRIM22 RBFA CD69 SMDT1 SNRPD3 ITSN2 GNB1 UPF2 NDUFA10 RIC3 RBMS1 SMC6 PIK3CA NSA2 SCAMP4 KLF9 EIF3M ZNF331 HMGN2 ICAM3 NT5C3A RASGRP3 CTSB SOCS1 ACP1 SLC38A2 NDUFA12 MLEC H2AZ1 CD1C TPP2 BLOC1S2 TINF2 FKBP1A GTF2H5 EVL CHMP1B SCP2 GRN CD72 TRAF3 RSBN1L HMGN1 EMC6 CORO1A ZNF821 RNASEH2C WDR70 RNPS1 CBX6 RNASE6 ORC4 HPCAL1 CCT5 RGS14 ITPR1 KRT10 RUBCNL EPSTI1 EIF3H PRKCSH SBNO1 DUSP2 MEF2C PRXL2C SGTA USP22 CALR H3-3A TPGS1 ARL2BP AZIN1 PTMA SETD2 IFI16 SMIM29 CDC42SE2 NR3C1 CALHM6 UQCRQ SF3B1 KDM4C RPL27A COBLL1 CASP4 RPS21 ZNF706 ORMDL3 PDLIM2 EEIG1 SNRPB2 SNX10 FMNL1 SELL P2RX5 RTRAF VPS28 NFE2L2 NDUFAB1 ORMDL2 PHF11 MRPL21 CHMP4A SPCS2 CASP1 SND1 NFATC3 ALDH16A1 TSPAN3 EMC3 TMEM156 TRIM13 GPBP1L1 RPL9 DNAJA3 EIF2AK3 METTL21A CIAO1 IL10RA CELF2 BTF3L4 DDX18 VPS36 NMT1 ZNF33A UBE2I RFTN1 PPP2R5C HDAC3 TUBA1A BTG2 ARPC2 ATP5MK TIMM10 CPNE1 TRAF5 ZBTB10 PBXIP1 IFNGR1 GPX4 RPS18 GPX1 CEP135 CHMP1A TBCB PLEKHJ1 MRPL34 RPS16 C12orf57 ADD3 SMIM14 LAT2 HCLS1 ATP6V0E1 ANKRD44 RNH1 MPC1 TRIP11 TMED8 UBE2L3 MRPS27 SPOCK2 PAFAH1B2 MCUB CRTC3 POLR3GL MPHOSPH10 SAR1A ANP32E CCNI LYST ANKRD49 SRI NTAN1 RELB BCL2 HAUS1 RAP1B SHOC2 PSMC3 RASSF1 MS4A1 MAP1LC3B MTRFR N4BP2L2 DEK PTPN2 TBC1D5 CHPT1 PRR14 PTPN18 SNRPF CCNB1IP1 HNRNPA1 GLRX CNFN CSRNP1 MZT2A VSIR SCAND1 PHACTR1 TSC22D4 RPAIN TMEM141 SRP19 NAA38 CCT4 PAX5 EIF3F TCTA KAT8 CHCHD10 RGS2 FBH1 NDUFB7 PCMT1 INPP5D SIDT2 AHI1 DDAH2 ARL6IP5 MFNG HHEX UBE2W ZBTB7A MTPN BOD1 LPXN ZC3H6 LYRM7 UBL5 EI24 GLG1 NCK1 CMTM6 PDCD6 ZFTRAF1 ELP5 PRKCB NCR3 RPL38 RHOB PSME2 RRAS2 SAP18 TMEM123 LIMD2 RPS27 ZNF652 COX5B DUSP1 DPP7 SDR39U1 TWF2 TMEM258 SELENOW NUCB1 OSTF1 TSPAN13 SMAGP SDCBP NAPRT CCDC50 PPT1 CCDC82 AP1S1 TPM4 SON SLC4A7 TRA2A RAB8A SIGIRR LYPLA1 JAGN1 ELF1 RAN EIF3J NUTF2 SF3B4 LGALS1 TSG101 GNB5 NME3 LARP7 NDUFA7 COX7A2 EBNA1BP2 MLF2 CDC25B POLR2J FTH1 FAM111A GNG7 ACTR3 RSL24D1 GPR160 DRAM2 BASP1 SH3BP1 PIGP RACK1 CARD8 HGSNAT FNBP4 METTL8 POGZ TTC19 DIAPH1 HARS1 PXK RNF126 MIDEAS HDIP1 MIS18BP1 CEBPZ MYL12B ILF2 EVI2B MTMR14 AHNAK POLK TAGLN2 SMC5 GMFG CXCR4 TMEM80 FLI1 FCMR NAGK CHMP4B GRB2 ERO1B GNLY USP16 RALBP1 TMCO1 RPS9 PTPN6 PSTPIP1 ARL2 CCS DISP1 MANBA UFC1 SARAF ZNG1A ADARB1 RING1 HNRNPR FYN WSB1 SUMO2 MRPL14 RPL15 ETS1 C16orf54 PSMC1 RGS1 VPREB3 RPS6 HDDC2 OAZ1 TSPO VPS13C NSD3 UBA52 SCAF11 PRKRA UBE2D1 PNRC1 ITM2B REV1 SH3BP5 MED6 PPIB HCST COX6A1 UBA6 AMD1 COX4I1 CCDC59 LYPLAL1 RAB30 NDUFB4 CNOT1 BOLA2B IMPDH2 HSD17B11 DZIP3 FAAP20 SNN EWSR1 ISCA1 AP5M1 NIT2 TAPBP RETREG2 TIMM13 EIF5 TEN1 PAK2 RPL23 LLPH DAXX LUC7L3 EEF1D EML3 PFKL NAP1L1 TAPBPL ZNF585A DHX36 CYTIP ATP5MF BORCS7 CREB1 GABARAP CNIH1 AFF4 RCAN3 ERV3-1 DCK KIAA1143 MOB1A ITGB1 SKP1 CLECL1 NFX1 PCMTD1 CCNG1 BLK SLC35E2B SMARCD1 NUB1 CD53 SNRNP25 TBC1D10C FCRLA PNISR ATIC RSRC2 RPL28 HSPD1 EXOC7 ATOX1 DNAJB12 GADD45B MYC COA8 RPL32 SMIM26 DBNL CBFB ARID4A CD3D RPL13A HMGN4 NHERF1 EGLN2 PSD4 PARK7 LYN CD79B CEMIP2 SCPEP1 OST4 CCT2 REX1BD ECHDC1 EZR TFEB NDUFB3 ATP5MG EBAG9 NIBAN3 SUSD3 BLNK PNPLA8 CWF19L2 CSNK1G3 CFLAR RNF168 C15orf40 TMEM154 MTERF4 TCTN3 TIFA SMC3 DEGS1 ETHE1 RNF141 INTS15 TNIP1 COA1 ISG20 MAML2 RPS15 RIN3 CHCHD2 EAF2 ACBD3 MBP XPO1 DAZAP2 LHPP YWHAZ SSBP1 RASGRP2 PCSK7 ANP32A EEF1B2 ARHGAP25 KRR1 CCNL2 MZB1 PKIG SLIRP TPT1 GTPBP1 SLMAP PTPN4 PRPF8 TMEM107 PSENEN DPH5 LTA4H RBM25 PNRC2 RNASET2 SMAD3 MAP3K13 DDA1 RPL14 MAT2A DDT UBC LYL1 TMEM222 CPNE3 AP3D1 CCDC12 C9orf78 IRF1 CASP8 LAIR1 GINM1 DHRS4L2 PDHB S100A6 SEC61G MRPL32 BZW1 EIF5A DRAP1 TCOF1 KDM4B RPL18A ANXA11 KPNA4 COX6B1 PPP1R15A ARL16 KPNB1 GFER RPS20 GEMIN7 BRWD1 GPCPD1 CBLB CTDSP2 UVRAG CCT7 PRDX1 GUK1 LSM10 DEDD2 MED19 TXN2 HLA-DRB5 CNPY3 CD86 HLA-B SLC25A37 CTDSP1 BCL11A CXCR5 ATP6V0B STARD3NL COX17 BAG1 UBE2E2 JPT1 TMEM50B FLYWCH2 RABAC1 FAM107B ADSS2 CHD2 PMAIP1 COX8A LDHB TAP1 RAB2A NOSIP STRBP KPNA6 NOM1 IL32 ACADM CHMP7 SELENOK UBXN6 DMXL1 NRBP1 RIOK3 NKG7 HDDC3 NOP53 RPS2 EEF1E1 C12orf75 TZMP1 RHOH VAMP2 CYB5B ITGB2 MCM5 RAC2 MX1 MICOS10 TMEM14C NDUFB8 CAPZB SRRM2 COXFA4 SIN3A KGD4 RNGTT TPRKB DNAAF2 ATP5PO FAM174C TAP2 TRAM1 TIMM17A GAPDH IQSEC1 EIF4G2 ATM ENTPD1 LSM14A GLO1 RPL12 BACC1 SUPT20H ANXA4 MAD2L2 PSAP HMGB2 TENT2 GSTP1 MVD CYTH4 NECAP2 CCND3 STK38 COPA USP34 ARPC1B BUD23 RBM6 CLIP1 LRPAP1 ADISSP STK4 CLNS1A SRSF5 RBCK1 LONP2 TYROBP AAMP CD40 PHAX IRAG2 EEF1G BAZ2A RPS3A YWHAQ CCDC191 PSMD9 BAX C19orf53 SQSTM1 ZCCHC7 FOS NOL8 PHF5A ALKBH7 FAU BCAS4 COMT ITGB1BP1 FCHSD2 HSPA8 FBXO21 H2AZ2 SERPINB9 ZNF880 NCF4 EIF2D CITED2 SHPRH CACYBP CCT3 NUCKS1 ZC3H13 ST3GAL1 TOP1MT URI1 NT5C3B UBE2G1 ACTG1 PSME1 PITHD1 SRP54 ARRDC3 MED4 SEC11C SSR3 IFITM1 STMP1 FUBP1 RNF41 GPR183 A1BG B4GALT1 PLAAT4 SIDT1 UBE2N ARL6IP4 NDUFS5 INO80D CERS4 TPGS2 ZNF106 ALOX5AP MVP VAV3 RNMT GGA1 MDH2 JAK3 FSAF1 TBCA NAMPT PA2G4 SKAP2 GPSM3 HINT1 PAPOLA MEI1 CLN5 CRCP NCKAP1L IRF8 DDX39B CAMK1D DCXR AHCY TMED2 CDK2AP2 TNIP2 CTSH ETFB RWDD3 PSMA6 CAPZA1 RAB3GAP2 RAD9A SYNE2 ARHGAP24 ISY1 ARHGAP45 KLHL5 IDH2 AKAP13 OSTC COX5A BTN2A2 MRPL44 EIF4H PRDX2 ATG16L2 EPC1 SPIB ZC3H7A CYB5R3 NHP2 ACSF3 CIB1 SELENOM VAMP5 LRRK2 RPL6 ARL14EP CD84 EHD1 SNRPN KMT2A MPHOSPH8 DDIT3 FTL SERINC1 BCL7B SGF29 RPL36 SYTL1 SETBP1 NCF1 LENG8 DAZAP1 COMMD8 ADD1 HLA-DQB1 POLR2I FXYD1 PNN PPM1G RAPGEF1 DEMA1 RHOA LAMTOR4 BTN3A2 UBE2D3 MED13L CHTOP SF3B6 PBRM1 ID3 OSBPL10 STAP1 TPD52 RB1 TCF7 UPF3A PRMT9 MYO1F GNG10 CD27 ODC1 ZNF276 CLASP2 SEC61B COTL1 AKR1B1 RASA2 ERAP2 TFDP1 STMN1 FADS3 ITPR2 NPRL3 PMF1 BANF1 CD180 ANXA6 RPS26 GPR108 NXT1 HNRNPU PLGRKT CAT SDHD NCK2 RAB11FIP1 DTD1 HLA-DPB1 ACTB EBF1 GTF2E2 PPDPF BSCL2 VPS29 IER5 GOLGB1 RPS27L WDR74 FCGR2B BBX MAN2B1 SULF2 NR1H2 HNRNPM BROX SNAP23 NT5C UGP2 MACROH2A1 MX2 ADPRM WDFY2 HIGD2A NME4 SBDS DLGAP4 NCOA7 STRADB SAE1 PPHLN1 PAM16 RPL3 SKAP1 ATP5PB CLEC2B MAP4K4 POLD2 ANAPC13 JTB PKM SYNE3 SERP1 U2AF1L4 ASXL1 PIP4P1 CAMLG HLA-DQA1 CNOT7 PPP1CC UBE2Q2 SF3B2 BAZ1B N4BP2L1 KCNN4 INTS6 SFI1 FBXO3 LYRM4 ITFG2 ERH KIAA0040 PCM1 UPK3BL1 LCOR MOB4 MPPE1 PSMA4 FBXO7 MDM4 C19orf25 PAXX NIPSNAP2 EIF4EBP3 REEP5 UHRF2 BLOC1S1 PYM1 TOMM7 CTSD GNG5 SNX2 ZDHHC21 SLF1 SVIP LSM5 KDELR2 ST6GAL1 LNPEP ITFG1 CDK11A ERP29 CEPT1 RNPEPL1 PPP1R15B FNBP1 RILPL2 EIF4A2 PARVB POLR2E CTNNB1 LYSMD2 ZCCHC10 DDX21 SNX22 PIM1 IKZF3 NFATC1 PGGHG PLD4 MAP3K8 DOCK8 DSTN PDCD7 CD22 RPL17 CALM2 FCRL2 YPEL5 SUPT5H CD46 SMARCE1 SPAG7 S100A4 CYB5A ANAPC16 ZNF430 GARRE1 IL4R MAF1 POLD4 NR4A2 ANXA7 ZNHIT6 RPL22 BSG PRKAG2 ZNF580 CCDC167 ABI1 SF1 CIAO2A NIPA2 SMIM20 OXA1L NUCLEOLIN UQCRC2 HSPA4 IRF9 HEBP2 FAM3C RGS10 CDC37 GPR18 TDG SNX15 PDIA3 PIM3 LYAR BNIP3L TES CAPG SUN2 PCBP1 S1PR1 IGFLR1 EVI2A PEX2 ABHD14B MYL12A PTPMT1 SESTD1 SEL1L3 SLC50A1 TMX1 PACS1 ANAPC5 NDUFA3 CTSW TMEM9B ASL NFKBIZ CUTA BRD4 MAP2K2 HEXA ECSIT EDEM2 TMEM147 MTDH MTSS1 UTP6 IWS1 PFDN1 DNPH1 RPS23 VPS37B PPA1 SERPINB6 NASP ELOVL1 HEXD NEK8 DYNLL1 BIRC3 TMF1 GOLGA4 TACC1 HM13 PTOV1 BRI3 LARS1 PRDX5 GMFB ITGA4 SORL1 ENO1 SRM TRMT10C CTR9 FMC1 PRPF40A EP400 HLA-DMB CAP1 HLA-DPA1 FKBP3 FDPS NUP88 UQCR10 NUDT22 BIN2 PTPRC TCEA2 RAB10 APPL1 C1orf122 EIF4A1 TRADD CTSC C1orf162 AKAP8 TAF11 UBE2J1 SCRN2 KRTCAP2 VAMP8 THAP11 SCAF4 CD79A LY9 UBE2H ETFA CTBP1 IFNGR2 SQOR AFF3 ARLN MRPL51 ATP5MC2 THRAP3 KNOP1 RALY TRIM38 MRPS6 LSM6 PDE4B H1-10 IFT57 GTF3C6 BNIP2 GALNT2 COMMD9 BTLA TIMM8B PHACTR4 ERLEC1 JUNB STUB1 SUCLG2 SUMO1 RSU1 CYCS SOD1 SPPL2B LY96 GLIPR1 ALOX5 CEBPB ERICH1 TMEM18 RPS27A RPS25 HDAC7 RPL7A TRAPPC1 RPL26 ST3GAL5 LCP1 PSMA1 TMEM109 NSL1 SRRM1 REL EIF4B PSMD8 R3HDM4 UBE2K COX20 TXN AP3B1 ICAM2 ATP5F1B EHMT1 ARHGAP5 SRSF6 GCHFR HELZ SCOC RNF170 NFKBIA SCAPER SEC14L1 SMAP2 SS18L2 ASAH1 OSBPL11 VASP PTP4A2 CLK4 MKNK2 QRSL1 LSM3 SCFD1 ELOC ZFAND6 CYFIP2 IMP4 RICTOR FCRL5 GYPC SNRPA MAT2B EIF3D ODF2L SNAPIN ATP2B1 CD164 XRRA1 WAC EIF2A RALGPS2 MBNL1 ZBTB1 APOBEC3G SNX1 WASHC4 SP140 RPSA NDUFAF2 SRSF2 SAMD9 BCL7A AP3S1 HYCC1 RBM39 YWHAB JUN ARL4A ADPGK GNAS FGD2 PRMT1 UROS OGFR NDUFB1 WDR26 RPS13 ELOB MARCKSL1 NDUFAF8 COX7A2L SEC62 APH1A STIM2 BACH2 CLIC1 LCK SSR2 BRD7 TMED3 STMN3 PRR13 PPIL3 RBM23 RNF145 MRPL52 RPL30 S100A10 GPATCH11 SNX29 CDCA7L RPLP0 RIF1 RAD23A TFDP2 CNOT6L MSI2 SUMF2 MYADM TRMT112 LY86 SYMPK NDE1 MALT1 PRCP APRT ARF6 VAPA MACF1 MPV17 B3GAT2 TMEM63A MORC3 SYS1 URM1 YBX1 FBXO25 RPS10 TLE1 GUCD1 PSMB10 CHD7 L3MBTL3 UQCRB SNRPC OSBPL8 RPL5 NUDT1 FCER2 PRKD3 TNFRSF14 THOC7 RHOC CPNE5 CFL1 RAB5C NCOR1 GSDMD NDUFV2 DNAJB1 ZNF480 MRPS33 BCL2A1 B2M NME1 EMB CNN2 CORO1C RPL13 DNAJC30 WASF2 GCC2 AARSD1 TNFAIP8 MORF4L1 ZNF721 TUSC2 PPM1K GLOD4 CFAP410 TMOD3 SLC2A1 FOXN3 ZFP36L1 ARFGAP2 ZNF770 SP3 RPS17 RPLP2 EID1 CKLF PFDN5 SP100 MRPL36 PGM2L1 TUBA1B MIF CHKB NSUN5 FUS NGDN IRS2 XRCC5 AIM2 KPNA5 DNAJA1 ATPAF2 TRAPPC2L HLA-DOA GSTO1 RABGGTB ANKRD12 PCBP2 TMEM126A PTGES3 SMIM19 NFKBID CDC42SE1 PSMD2 YME1L1 MPLKIP TRPT1 EEF2 MAD1L1 ACYP2 SPG21 TXNL4A UBE2L6 KAT6B PSMB8 CRIP1 UGCG RHBDF2 HNRNPF PHPT1 ZBP1 BANP CCT6A FXYD5 NANS HADHA POLR2L ENSA TRAPPC4 RAP1GDS1 IL10RB DGUOK PDXDC1 STX7 PDE7A MYLIP TMED9 KANSL1 ZNF581 TMEM165 CHMP3 RBX1 BIN1 CTBS TRAF4 TRMT10B SAMD9L AP2S1 COX6C TOP1 EML4 CHCHD7 CD47 ZDHHC24 H2AC6 SMC4 TCTN1 BCLAF1 CCDC69 MRPL20 MYO1G SRSF3 TLR10 TNRC6B ORAI2 NAA15 PFN1 HMGA1 YBEY STAG3 SOD2 CCDC88B FDFT1 MDH1 MGMT PRELID1 MCTP2 KLF3 ADAM19 USP33 PATL2 FBXO44 PCDH9 JAK1 ATP5F1E ACAA1 PEBP1 ADAM8 ATP6V1F CAPNS1 USP28 HAGH ELF2 PPIL4 NARF ZNF302 ESF1 PRDM2 PABPC1 PRKACB EIF2AK2 ZNF638 MYCBP2 NRROS SNRNP200 VIM ZC3H18 CD320 CSTB HNRNPK ZNF622 RAB37 LBH DAD1 AGPAT2 GAPT LETMD1 DYNLT1 DGLUCY CIITA NOP10 MBD4 MRPL27 HES1 TTC39C ISCA2 TRAF3IP3 RPS12 PLPP5 FCGRT PET100 CCNG2 JADE2 ACAT1 ATF4 DUSP22 HSBP1 EEF1A1 RPS24 C8orf82 HNRNPH1 WDFY4 PRP4K HOPX RPS29 EXOSC6 COPS6 SIAH2 RPS3 YIPF4 RPS28 KRAS ISG15 HLA-DRA FIS1 CYBA FAM53C ZFAND2A S100A11 TMSB10 HLA-F UNC93B1 GLS HLA-DMA ITM2C CCZ1 CLMB TEX264 TKT GNG2 IFI30 RPL10A YJU2 LTB LAMTOR5 NDUFC1 ZNF207 SLC43A2 ACP5 TMX4 WBP11 MYDGF GNB2 CDK10 TOR3A CCDC25 UCP2 CANX NPC2 POLR2C HNRNPDL GABARAPL2 EIF1 GTF3A HVCN1 NSMCE1 RPL27 TAX1BP3 REV3L GIGYF1 CALM1 CD52 PTRHD1 SH3YL1 ITGAL DUS2 ARPP19 RPIA ARAP2 PARP1 TNFRSF13B PPIE COMMD6 YPEL3 RPL31 SET EIF2B1 HLA-C NAAA FYB1 GIT2 RHBDD2 MRPS12 ZNF224 MRPL48 STARD7 CYP20A1 ITPA CLCN7 SSBP4 TCF25 ATR TENT5C CHD3 TMUB1 CORO1B OPTN DIS3 ERGIC2 ITGAE HSP90AA1 PPIA LIPA PPP1CB DGKA ERP44 SPINT2 ARPC4 ATP5MC3 CDK13 MRPS18C ARID5A CD82 HIGD1A H4C3 RBIS RBM7 TIMM22 HLA-DRB1 CLK1 SLU7 HACD4 SNRPG PSMB2 PLEKHA1 MICOS13 IER2 CYTH1 ZDHHC4 TRAPPC6A ATF7IP2 DUT ANP32B WDR11 DTNBP1 ETFRF1 SYK UBB ZNF593 YWHAH ATP5F1C NGRN RPL11 TBC1D22A TULP4 CDV3 ICA1L THAP12 EAPP UBE2E3 CMSS1 ATXN1L LY6E TMEM243 TRPC4AP TTC3 LRRFIP1 ABHD14A MYL6 PCGF5 EIF3L DR1 PDCD2 RHOQ DAP SYPL1 ELP2 COMMD1 ARHGAP30 TMA7 FRG1 BACH1 SLC25A36 TPI1 RPS14 RPL37 COX16 CSKMT GGA2 CD19 PELI1 WBP2 TYMP CMPK1 HNRNPH3 RPS19 ROMO1 CD63 MRPL33 RPL36AL LSP1 ZNF37A ANKRD10 SH3BGRL3 MLXIP ARPC5 NOA1 ATP6V1G1 EMC7 AMFR XBP1 AKAP9 PDCD5 PFDN2 HLA-A RIPOR2 CYRIB TMEM230 RPS11 PLEK TLK1 PLEKHA2 SIT1 SLC25A42 RHEB ARF5 CHURC1 SWAP70 SIPA1 HNRNPC GSAP HMBOX1 ARHGDIB ATP5F1A IP6K2 SRGN PRKAA1 PLAC8 CNR2 PRKDC ATP5MJ PRELID3B TP53INP1 SDHB EIF3E NT5DC1 TLE3 PARP15 APOL3 LRIF1 NPM1 HNRNPL LPIN1 TLE5 ZMAT2 C1QBP MMADHC C18orf32 SLC2A6 DYNC1I2 PPP2R5E MGST3 CTSS EPS15 CARD11 MICAL3 FKBP8 MXD4 HNRNPA3 AAK1 CRYZL1 TMEM138 NDUFC2 DTYMK RPL19 FOSB DYNC1H1 DNAJC10 ZNF22 DNAJB14 POLR1D SLC38A1 TTC32 RASAL3 STK17B RPL23A APP CDK12 IRF7 VMP1 ANXA2R DNAJB9 SNRPD2 HDAC5 NEIL1 DEF8 RNF19A CCDC57 HNRNPA0 PARN CCDC32 HSPB1 SRSF7 GPBP1 PSMC4 CDC42 LMO4 NAA60 MCMBP SRP14 BPTF PDCD10 MIF4GD TALDO1 RPS5 COQ7 COX7C APOBEC3C DPEP2 KLF2 NUAK2 NME1-NME2 TNPO3 HIF1A MAGEF1 NUDT3 ESD CD74 CHCHD5 SDAD1 RPS8 IL16 CSNK2A1 DDX17 ABRACL ANKRD13A RSRP1 MNDA GRK6 SCIMP CD37 ATP5F1D HDAC10 HTT ATP6V0E2 DPY30 TOMM20 MRPL41 SELENOH TLE4 PKN1 ZNF101 SPOP ARID4B AGO3 PYCARD POU2AF1 TNFRSF13C FERMT3 GRHPR CEP95 HERPUD1 SDHAF3 RHOG CDC26 PCMTD2 YPEL2 RAB11A DDX5 ANKRD11 PABPC4 AIDA TSPYL1 RAPGEF6 ELOVL5 PRKAR1A RUBCN RPL21 TMEM248 ROCK1 LITAF BZW2 RNF139 NCOA3 ZNF493 SUN1 CDKN2D H1-2 RWDD1 CD81 MFF ZSCAN18 VPS51 CLN8 ARRDC1 HSPA5 TCL1A MRPL57 VPS4B CSK SUB1 SERF2 HDAC9 UQCR11 SNX9 NDUFB6 POLR2G XAF1 IRF3 RPA3 LPP IQGAP1 HSD17B4 BTF3 PSMA7 UBA7 TCF4 SESN3 ANXA5 NLRC5 ZC3HAV1 FCRL3 PRPF38B HIP1R DDX6 BRAF EBPL EMP3 CD48 INO80E BRK1 TGIF1 MEAF6 FCRL1 TNFRSF1B HLA-DQA2 ORMDL1 PTEN PDCD4 CNBP PPP1R12A BST2 CHLSN PTK2B UQCRH PPP3CA SMCHD1 AKIRIN2 DNTTIP2 HPS1 CHMP2B SHMT2 EIF3K SPTAN1 ITGB3BP RPL35 UBE2V1 TAGAP HCK TMED4 DNAJC7 RHOF CYB561A3 PSIP1 TRABD GOLPH3 NDUFB2 GDI2 ZFR DNAJC1 MGAT4A DBI RINL RNF13 CCT8 FAM32A CD83 ARGLU1 STT3B NMI IFI6 CCNL1 TAF10 CNDP2 IKZF1 WHAMM FKBP11 SLC66A3 UBE2B IMP3 PEF1 SERTAD1 ZBTB20 TMED5 ZFP36L2 WIPI2 ARF3 RPL41 ADAM17 ARID1A RPL22L1 TAF7 CIRBP CBX3 LIME1 SHARPIN CD7 CXXC5 MRNIP TMEM106A CCR6 NDUFA13 C1orf56 SART1 KLF6 ALDH9A1 ATXN10 YBX3 CHRAC1 PPP1CA SP110 CLEC2D MRPL42 GPR65 C6orf62 UQCC2 RBM26 TSTD1 EIF3G DARS1 ZRANB2 PYCR2 BCAS2 LAPTM5 ATP6V0C SRA1 ARHGEF18 NFKBIB NDUFA6 CCR7 ACAP1 PIK3IP1 BBLN ARL4C SAT2 CNPPD1 RNF220 CUX1 ARL5A SMARCB1 PPP1R14A IK BTG1 TBC1D1 H3-3B APLP2 NDUFB9 CAND1 GTF2H2 ACSS1 HSP90AB1 FAM53B SNU13
